Source: Rummagene, which extracts columns of genes from supplementary tables. Genes are given as human symbols even where the study used another organism, and not in the table's order.

Genes (20): PTPRC, CCR7, CD19, CD24, TNFRSF9, CD27, STAT3, CD8A, CTLA4, PDCD1, IL7R, IL3RA, CD38, CD14, SELL, TNFRSF4, CD4, CD5, NCAM1, TNFRSF18
Column: BLOODA_ADV-2025-016284-mmc1.pdf-0-Marker

Paper: PMC12848369
